Gene lists read by software from the paper's tables and supplementary files (Rummagene). Names were converted to human gene symbols, whatever the organism studied; row order is not kept.

Genes (681): TTC39C, PLK2, METTL26, SLBP, BEND3, TIMM23, TPGS2, DDX39B, BLTP2, CNTRL, SIRPA, PABPC4, C2orf81, EIF3CL, CCNJL, COPRS, WWC3, CIT, ITPR1, DAZAP1, NABP2, PASK, ANAPC4, FBXO5, TMEM40, POLR2B, INO80E, SNAP47, ATAD2, UTP3, ZDHHC12, SNRPC, ADTRP, TCTN3, PKP4, TMEM116, TBC1D19, RBM27, GINS3, AHR, WFDC12, TPX2, UCN2, NPRL3, EXTL2, UCN, CEACAM16, HROB, NXN, FSTL3, VPS53, MRFAP1L1, INTS1, DDX56, ERC1, LYLDT1, KIF11, BCL2, CEP20, RAD54B, ATP10D, COPS4, CHCHD2, CLOCK, HAUS3, XDH, CMC2, LRRC1, CNTF, MRPL48, UBE2K, RAB40C, NUP155, NAV2, ALPK1, ZNF208, DNAI3, GNL1, TELO2, UBE2I, DTD1, TMEM17, MEPCE, HAT1, SMIM13, RPL27A, NOL7, KIF2A, SDC1, RAB28, ABCC4, FKBP14, UNG, PPP1R35, CARD10, TRA2B, THOC1, FIBP, SMARCC1, MRPL9, COXFA4, SLC2A8, BUB1, MRFAP1, ATF7IP2, PMM1, MTDH, SMARCE1, ZBED11, POLD3, DDX46, PIAS3, CLIC1, C2orf76, SLC38A12, SPAG5, ASCC3, HEBP1, MTBP, DPP9, TNNT3, SH3BGRL2, COX7A2, PTMS, ITGB1BP1, PGRMC2, TEF, MCRIP1, YTHDC1, MTR, POLR2A, HRAS, GAK, RAVER1, DAPK3, STIM2, HIVEP1, DUSP14, DCPH1, TMEM237, ADI1, ELAVL2, SAFB2, ZW10, UBE2J2, CDCA7L, EPB41L2, ERI3, POLE, C4orf46, GNAQ, BCKDHB, ZNF76, RALGAPA2, CRTAP, PANK4, DDA1, ABHD17B, INCENP, THBS1, PLK4, LLGL1, ZNF395, COTL1, XPO7, BLTP3A, IER3, ARL6IP4, DLL1, GNAI1, STUB1, CDC25A, DHX15, CCDC171, CARMIL1, NSD3, SGK1, YIF1A, DGKQ, PAICS, PFN1, DHFR, BAG3, SSNA1, RBBP7, EZH2, PEX39, GNA11, LCORL, ARHGAP28, MCM7, SRBD1, OTUB1, OSTC, WDR37, ULBP3, DTYMK, POLA1, TGFBR3, DERL1, GADD45A, RNF5, RNASEH1, RIN2, NHS, VPS33A, ARMC1, MINDY4, MANBAL, HJURP, NEK2, CHAF1B, PGM2, ATG3, TAGLN, HDAC2, LMNA, GPR39, CAP2, EIF3I, RPSA, ZMYND11, PTPN11, SIGLEC1, VPS37B, SUN1, SGO2, NIP7, CHRNB1, PCM1, CILK1, ANXA5, SRP72, GDI2, PI15, XRCC6, TMX4, SDCCAG8, USP22, ZNF672, LRRC58, LANCL3, FTO, LSM3, HTT, GTPBP8, CHLSN, ZFAND2B, SLC25A32, TACC3, TBC1D4, ORC1, TUBG1, LTV1, PREP, CHST3, ZNF878, CDT1, RPLP0, GTPBP4, MRPL1, MORN2, MIB1, STAMBPL1, REV3L, RNF26, PABPC1, FAM120B, FBXO24, DNAJB6, DGKA, NEB, BCL7C, SPOPL, EGFR, WNT7A, HR, PARD3B, SDK1, EIF4EBP2, MRTO4, DDX39A, BRI3BP, SULT1E1, PMF1, SMYD2, DCAF16, CST4, PWP1, KATNB1, APBB2, CEP55, PRRC2A, ARHGAP1, BCLAF1, RTP1, NR0B1, RAN, NACC1, CDC123, DST, GSDME, RPF2, GLTP, APOO, CDK8, PUS7L, PPAT, CCNC, TUBB6, UBAC1, GAS2L3, MAP2K3, RNASEK, HIVEP2, KIF13A, AMZ2, PRIM1, FST, ANP32E, CCT2, MTCL1, HNRNPAB, QPCTL, CDK5RAP3, PDS5A, MAP3K4, TMEM128, LRRC7, DCTN3, TMEM181, MCPH1, MAEA, UBE4B, NUSAP1, RYR2, TMEM218, NCAPH, PLEKHA1, PTPN14, DNM1L, ERLIN2, NUDT16L1, LRWD1, NDUFB2, EXTL3, COLGALT1, CACYBP, PI4K2B, SH3BP1, PRDX1, GMEB1, HK2, INPP5A, MYBL2, OAZ1, RDH13, ZNF256, FAXC, RFC2, PSMC3, ATG10, HSP90AB1, HNRNPD, AAMP, PSMD2, ARHGAP10, MAPKBP1, CCT4, EMC8, RFC1, EEA1, OCIAD2, GPN1, EIF2B1, SNRPA, RPS6KA4, QDPR, RASA1, BDH2, FJX1, LGALSL, SKI, FBXL18, MRPL33, HDAC4, POLR1G, COBLL1, SUV39H2, ENOPH1, NOL9, RAB32, LGR4, LRP6, DHX57, TMEM201, NBPF9, CD83, TSEN15, MYO10, ODF2, ATP8B3, BAIAP2L2, CDCA3, STC2, LRRC59, CDCA2, VRK2, MCUR1, PARK7, RASGRP3, SPRED2, NOL4, AUTS2, VKORC1L1, MYCBP, SMTN, SOCS2, ARL3, LRRC8A, NCAPG, ITGA6, NCAPH2, USP40, PNO1, CSNK2B, SQLE, TRMT6, IFT22, ACOX3, AGAP3, COX18, KIFC1, RAB34, KPNA3, TMEM117, EXO1, FANCB, CCT6A, CPSF3, H2AX, SPRR2G, C1orf21, TUBA4A, PRICKLE1, DNAI4, PMVK, MFSD2A, NT5DC3, RGS20, SKA3, SOX6, PPM1G, FUT4, GPRIN1, CCT8, PAGE1, PLEKHB2, SIK3, PHACTR2, ATRN, MBD1, SOX9, DNAAF5, SAAL1, AFDN, ALDH4A1, GMPS, ARAP2, LSM1, PTPRG, JARID2, PSMG1, TUBB4B, GPX1, FRMD5, OST4, NFIB, TMEM107, CARNMT1, MIDN, BACE2, LFNG, POLE4, COPS8, ATPSCKMT, CCL20, FBXL17, ZNF829, CMC1, COQ2, RCN2, PPIF, SLC1A4, PEF1, ACD, UVSSA, SRSF3, ASF1B, HDGF, ZWINT, TIPE3, TIMELESS, ALYREF, DEK, PRKAR2A, LURAP1L, SNCA, CHCHD5, TSPAN5, POLE3, GPR153, PIH1D1, PAFAH2, AURKAIP1, ARPC2, TRIP13, PAQR3, SLC20A1, ZNF778, SSX2IP, MCM2, NXT1, MRPL51, PPP2R2A, CENPF, MDC1, STX18, GRSF1, DUSP5, ORAI1, GINS2, MDH1, CTBP1, DNMT1, ASNSD1, TBC1D24, GRID2IP, HYLS1, C1orf122, FIG4, EI24, TNFRSF6B, SNRNP25, BIRC5, ATXN1, FAM217B, PSMB4, AP3B1, SYNCRIP, CDC7, NKIRAS1, ARID3A, NTM, CCT5, ANAPC5, SPATA17, SYCE2, CNOT7, SPRR1A, PTDSS1, NFYA, FLII, ACOT9, KIF3A, CNN2, ACAT2, AEN, POLQ, AGTPBP1, TMEM168, C1orf116, TNFRSF10D, ASPM, RPA2, KBTBD4, HMGA1, ROBO1, PYGB, AASDH, TMEM175, DTL, HBS1L, AP1M1, CNOT9, PCMT1, CAMSAP2, GLO1, VDAC2, PRDX4, TENM2, MYH10, CEP78, PPP3CA, TUBA1C, MTMR12, RTEL1, DFFA, DOCK7, ETV5, KRT10, PARD6G, RAD54L, SLAIN2, CKAP5, CDCA5, CERK, CPNE3, THYN1, RHOBTB2, AP3D1, SLC2A9, BLOC1S1, DAXX, MYO19, FAM168B, CFAP251, RBM10, EXO5, RAD18, UROD, KCNIP4, POLR3K, LOXL3, NANS, PHKA2, TYW1, SRPK1, MTMR9, CDC42SE1, NCAPD2, NUP153, STMN1, REN, NUDCD1, DESI2, BRMS1, TUBA1B, GTF2H3, CHAMP1, SMPD4, NOS1, HECA, PDLIM2, MKI67, FANCG, BCCIP, BRAT1, MTFR2, SLC12A2, ST3GAL5, THAP9, PXMP2, ELAVL1, KIF14, GRM3, TEX30, POC1A, GNPDA2, SAXO5, CCAR1, AJAP1, IPO5, EYA1, CDCA8, CPS1, PPIA, GTF3C4, NR4A1, PRICKLE2, IGF2R, CBX5, SLC30A9, PKMYT1, UBE2D3, MAPKAP1, TNIP2, CHEK1, OSBPL11, POLD2, RPS26
Column: 41598_2017_19010_MOESM7_ESM.xlsx-Coding-Unnamed_14
Caption: for both p-values and q-values into protein coding genes (PCG) (Supplementary Tables 4A and **4B**)  Supplementary table 4B

Genes (1513): PTPN4, PLAGL1, FNBP4, POLR3D, TMEM259, CLIP1, CDK7, FOXK2, NCKIPSD, GJB3, OVOL1, MRPL21, NIPAL2, MBTD1, ADRA1B, VGLL4, CASQ2, PGLYRP4, ZNF814, LETMD1, SULF2, QTRT1, CASZ1, TUBGCP4, NUS1, RPS8, ZBTB7B, NDUFC1, GLMN, SNED1, PDCD11, BPGM, NDUFA8, COA5, TBCCD1, RNF135, FAM53C, MGME1, CDC37L1, VDR, NDFIP1, SAMD10, TXNDC17, FGFBP3, PXDN, ZNF317, MTUS2, DCTN4, AKAP1, XRCC4, FTSJ3, ENOSF1, AGAP4, FBXO9, EPHA6, ZNF184, SLC39A6, KDM4B, USP28, CHD1, LTAP1, RAD50, TEN1, S100PBP, RAB3D, DSC1, ATP5PD, SAXO2, KLC4, DYNC2H1, ABHD14B, KAT8, IPO13, SEC31B, PAIP2B, LTO1, POLR3E, DUSP10, GGCT, TMEM102, GTF2H2, TEX264, ZNF519, EMB, MICB, SHPRH, SETD6, ATP5F1A, PARPBP, ATP5F1E, GALK1, MAP2K2, PAN2, C6orf132, CASKIN2, HBA1, ALKAL2, CFAP126, ARHGAP24, NLGN4Y, MAN2B1, RBM34, HNRNPA1, PCDHGA10, RPL18A, ATPAF2, NUDT3, ATL2, PEX11B, GRB7, ATP5IF1, AKR1C2, PPA1, ARMC12, SEC11C, SAP30, SOWAHB, SAA1, MKS1, MRPL44, USP43, LHX3, IL12A, KCNK17, GALNT13, SAR1B, NSUN5, TRIM4, SUCLG1, DNAJA3, ALKBH4, RHPN1, EVPL, SSUH2, TMEM42, PCDHGA11, ITPA, ANKRD46, GPATCH4, CRTC1, FAM135A, C19orf44, RAB25, MAD2L1BP, TPPP, ELL3, NEURL4, SLC1A3, HSD11B1L, CIAO3, ZSCAN2, KLK8, NPDC1, NOP56, ELOVL7, SMPDL3A, NUDT8, RPF1, NFS1, GID4, LRATD2, ERMP1, ZC3H8, PRELID2, NKD1, OVOL2, HMGXB3, GTF3A, NKD2, SYDE2, ANXA2R, NDUFB5, TXN2, HORMAD1, DMXL1, ARHGAP40, PHAX, GPR63, SLC36A1, CYP4B1, NPR3, SENP6, F11R, PARP8, PRR5, KRT24, ACACA, JUNB, MAU2, PPIP5K1, GSAP, GSDMC, ALG3, CLNS1A, CEP83, CAMLG, CCNA1, RDH10, ZNF354A, MAML3, ELMO3, SGSM2, SLC35A4, CYP4X1, CCL22, CCNH, CLINT1, CSNK1A1, GPLD1, UBALD2, FAM50B, PHF23, RORC, BCL2L11, RPL22, MRGBP, SYTL1, UQCRC2, BOD1, ZNF440, PPDPFL, PRKX, RNF175, ECHDC3, JMJD4, FAF2, CXCL9, NIF3L1, ZNF101, CIAPIN1, IL16, KLF13, SKIC3, ADGRL1, THG1L, TMEM69, RNF13, FDPS, ZHX1, CCDC66, RAB30, SRD5A3, ZNF75A, TBCA, APOBR, CCDC117, ZCCHC9, RPS3, MIS12, SPTSSB, MRPL46, ZFYVE19, WIZ, ZC3HAV1L, LRRC27, SPATA32, MSH3, STEAP4, PARD6A, PRKAG1, RPS19BP1, GLRX, NUFIP1, ZNF618, PANK1, GAPDHS, ZNF426, CDC26, IGIP, AKR7A2, FAM131A, COX6C, REXO4, SCAI, TAF9, MAPT, POLI, FAT2, RSL24D1, MIIP, ZFP64, MXRA8, USE1, MRPS31, MTREX, SCD, TANGO6, PGPEP1, DYM, FCSK, S100A8, GPS1, PRKAB2, SHLD2, ULK2, NT5DC1, NDUFAF4, MARCO, PRELID3A, RPS9, ANO4, NOXA1, LYPD6B, LDLRAP1, RPS15A, XPOT, CSAD, MRPL15, MMP11, PTPRN2, SRCIN1, ZNF789, CCNB2, SUGP2, CACNG4, HS6ST1, B4GALNT2, TRMU, ZNF177, TRIP10, PEX6, DRD2, ZNF85, NRTN, SNX18, ANAPC7, CCDC112, RPL41, FRK, NXPH4, APC, ZMAT2, ZNF714, SRRD, ZNF768, ARMC7, NHERF1, PPT1, CD160, LNX1, LLGL2, MARVELD3, ZBTB16, TBL3, RABGGTB, IK, RASSF6, RECQL5, EEF1AKMT2, SMARCD2, AP1M2, SLC12A7, NOP10, CHMP4C, ULK3, MTX2, FAHD2A, PCDHGB7, EZH1, GGA3, ARHGAP25, PRUNE1, APBB3, ITGB4, FAM169A, PLA2G4B, PDF, ST3GAL4, CHKB, ALX3, TEX2, S100A7A, POR, DPAGT1, ACBD4, CHCHD10, MRPL57, EAF2, SNRPD3, BBS12, SLC48A1, VEGFA, DHX29, MTFMT, CNTROB, ALDH1L2, EFCAB12, PITX1, C18orf21, MRPL47, SLC35H1, EPM2A, TMEM231, RPL26, DCAF7, POLR2F, USP9Y, SLC38A4, S100A9, SRP68, RPL32, RNF123, CCND3, USP19, APOBEC3C, UQCRB, SLC6A14, RNF44, RGL4, FAM117B, MYCL, IKZF3, BAG1, NKAPD1, ATF3, MTARC1, TENM4, TP53, STMN3, ARPC1A, ADORA2B, MRPL40, NECTIN1, KGD4, NHP2, CDH16, AASDHPPT, TMX2, SAP30L, KIAA1671, CFAP144, TDG, ISL2, DUSP1, SLC6A6, MTHFSD, NSUN6, TRIM65, AFMID, MAGI1, GIN1, XAB2, FBXL6, ALAS1, TUSC2, IL1RN, ZNF555, ETFRF1, SAA4, MMACHC, TMEM131L, CEP68, MPZL2, BTN3A1, NIPAL4, SLC7A14, SMC6, DDX28, GSDMA, TIMM8B, TSSK6, RPS12, ZNF691, HDDC3, SCNM1, ESRRA, APBA3, RPL19, C2CD3, KLHL3, TRIM27, C9orf152, DPH1, AUNIP, KREMEN2, DDN, HLA-DOB, ABLIM3, RETSAT, ZSCAN16, TOR3A, YJU2, ZFY, MRPS5, KDM2B, CDHR3, CTDNEP1, TPK1, ATG4B, TMEM161B, ZNF512B, SLC25A12, FBXO16, ITGA2, DTNB, ANKRD23, RPP25L, SHPK, TYW3, ATP1A1, SRP19, SLC27A4, CAST, TRAF7, RTTN, EVPLL, MKNK2, SMIM7, KANSL2, UNC45A, LAMA2, ID2, RPL37, ZP3, MCIDAS, SFXN1, RPS23, POFUT3, CHD3, HOGA1, RMND5A, ZNF689, CST3, ZNF658, DCAF8, ACTR5, IMMP2L, TGFBR3L, GMDS, ZNF397, NDUFA6, NME3, AK3, MRPL50, MTFR1, CPSF4, GAREM1, ALOX15B, NECTIN4, STARD10, FBXW11, KLF4, RCC2, ST14, MYB, HSPBAP1, ZNF346, SERP1, MRPL19, AARS1, WFIKKN1, PLD5, HILPDA, RHOT1, CDKN1B, PHETA2, PPL, KHDC1, SEMA5B, COLEC11, TAF8, ZNF282, NR2F6, ZNF30, PPIE, ISYNA1, AREG, ELP3, TLE5, ZNF174, LINGO2, PPP1R1B, TEX19, RAB27B, POLR2G, BORCS5, EIF3K, RPL7, GPR108, ZNF783, PPT2, NME1-NME2, PPM1F, VAMP2, S100A7, PKIB, SLC27A3, CCNG1, PIGF, TRPS1, EPHA1, DACT2, FFAR2, GRAMD4, ANKRD49, IL36RN, CD9, DTWD1, PCBD2, AMACR, GATAD2A, MAB21L4, NAGPA, OGFOD2, ZBED8L, RPL12, FBXO44, SYNGR2, EPB41L4B, CHAF1A, RPAP2, NOAZFP, DEMA1, SMIM8, FAM110A, PPP2R2D, CPLANE2, TMEM79, TSPAN13, THBD, DIS3L, CSF1R, TNNT2, PPP1R16B, CLDN15, SREBF1, GM2A, SH2D3C, PPM1L, RAB26, HDHD3, DERA, TRMT10C, POLL, ARL10, UBR2, MXD3, BFSP1, MAFB, SLC9B1, PLA2G4A, C5orf24, ERCC5, ZSCAN4, NADK2, PCDHB3, FIGN, RFESD, RGL2, P3H4, TTI2, BSG, ANKRD54, ANKRD10, RPL37A, FLRT3, FBF1, SAT1, S100A12, PELP1, RNF138, MARCHF9, SELENOO, SP6, BBS2, SLC15A2, HMGN4, PLA2G6, CTPS2, TUBD1, ADIRF, SOD1, SNX5, SLC5A1, RMDN1, KRT4, MED31, MCOLN2, NDUFAF7, SPNS1, TMEM186, WDR41, ZSWIM7, TYW2, LRP5, COX6A1, TRPV1, MOGS, ANGPT4, PPP2CA, MRPL54, HES6, THAP11, EPX, SIAE, KCTD3, MBOAT1, ZNF627, CAMSAP3, AK2, CABIN1, ABCA5, FYCO1, SLC5A10, TSC22D3, SPHK1, PFDN1, JMJD7, ZNF436, PCYT2, RWDD2B, FAU, CAPNS2, TRABD, EIF4A2, CIAO1, PNPLA3, ALDH1B1, NBEA, MIER2, MXI1, P2RY11, SWSAP1, TNFSF11, PWWP2A, ZNF589, SPRR2A, BCAS3, RELL2, KRT1, ATP1B3, OCEL1, PCGF1, ZNF7, DVL2, NAGS, ADGRE2, USP21, SPECC1L, MAP3K7CL, UQCC6, HNRNPA0, NKPD1, RPUSD1, NDUFB4, UQCC3, LYPLA2, SPRR4, TSEN2, C17orf100, LRRC47, ANTKMT, GJB5, CIAO2B, PDRG1, LAMTOR3, CCL27, TTC27, MCCC1, KDM6B, SLC22A5, UFSP2, WDR24, PBX4, AUP1, GGT6, FAM110C, MTHFD2, TRIM14, TRIM29, ARK2C, CD164L2, KNOP1, EIF3J, LUC7L2, NUDT22, PAFAH1B1, FHAD1, TAMM41, FAM114A2, CYB561, RPS18, TLCD1, LRPPRC, OXSM, MMP28, ARFRP1, GPR143, RNF208, PPM1J, LRP8, PRPSAP2, KRT15, WDR55, FCHO2, LDLRAD3, AGGF1, ZKSCAN4, TMEM101, CCDC57, HYAL3, DEPDC4, IL17RE, FAM219B, MACROD1, UBTD2, SPTBN2, GTF2IRD1, RBM38, TOMM40L, AKAP10, MRPS17, SORD, SCO2, IQCB1, ZNF554, ZNF506, ITPRIP, RAB11FIP4, S100A13, GNPDA1, CALB1, PAIP2, MAST4, RRAD, RBCK1, TIGD6, PPWD1, AIMP2, AIP, PWWP2B, C15orf61, ZNF211, OSGEPL1, FECH, METTL4, FUT3, PALB2, PICK1, NHSL3, JMY, MCTP1, MYH3, B3GNT4, ELMOD3, ATP13A1, TSKU, HIBCH, MZT2A, PSD4, NACA, ARHGEF16, GALNT14, DELE1, IL27RA, NAALADL2, ZDHHC24, BKGD, FAM8A1, ZNF2, ZFAND1, RPL35, IGSF3, MPIG6B, IP6K3, ATG9A, MRPS18C, ANAPC11, NR4A2, ENTPD3, PRODH, YBX3, DEPTOR, CKMT1B, SLC25A17, RBM22, ATIC, PGAP2, B4GALT2, TREML1, USP2, ATP6V1G2, B3GNT5, SINHCAF, C12orf76, MTHFD2L, FAM174A, ANKHD1, SLC6A11, SEMA3G, MRM1, ERBB3, ETS2, TFDP2, MRPL22, SIL1, SDF2L1, PTGES2, IGSF9, ETFDH, DHRS9, CEBPD, KBTBD7, TMEM177, RPTN, ARHGEF6, EXOSC5, ZNF287, RPL22L1, TXNIP, FBXO45, STAT5B, PCCA, ZKSCAN5, NDUFAF2, SCRN2, TBL2, ACLY, FZD5, RNF43, KIAA1328, C6orf141, PNISR, TRAPPC13, UBE2B, TUT1, LAMTOR4, FBXO22, ADPRM, TRIT1, KLHL31, DFFB, HOOK2, CRB3, ZNF205, ZNF512, STX8, PLCXD3, ARHGEF39, COMMD1, MRNIP, SLC47A2, TMEM52, ZNF394, PROCR, BNIPL, OVGP1, SLC29A2, FIS1, RNMT, MVD, ACP3, REEP5, ERGIC1, COQ9, SPATA2L, LPCAT1, DHRS11, NAT9, CPNE7, CADM2, EXOSC1, SYP, LPAR6, B3GAT3, RPL35A, CNBP, MATCAP2, GAS2L1, SLC44A5, FASN, MDN1, LPIN1, TXNL4B, PTK6, RFNG, ALOX12, LIPG, DNAH11, PEX11G, GDF15, KLHL17, N4BP3, KANK1, CYP39A1, MAPDA, ZPR1, ATP9B, ANKRD2, MIF4GD, CEP95, KLHL2, SLITRK4, FOXO1, RPS6KB1, ZNF700, RASSF5, NSUN4, SLC2A11, DECR2, PGLYRP3, SLC25A28, SH3TC2, ZNF74, RPS25, IDH3B, CSNK1G2, KRT71, SDHB, SEMA3E, GFM2, SOX4, B4GALT4, ITPRIPL1, ZNF14, R3HDM4, TAF4B, NT5DC2, HOXC10, C8orf76, VAV3, ZNF593, HSD3B7, SOX7, TPRG1, TAS2R5, COL21A1, ZUP1, CDC23, ACAP1, FAM13A, RRP12, TNFSF9, WLS, UTY, CDC42BPG, RDH16, GDF9, ZNF266, MTSS1, COMMD2, MMAA, DDX10, SPIRE1, PREPL, PLPP2, SULT2B1, MIEF1, RGS19, UBL7, CDPF1, TMPRSS11E, HYAL1, EEFSEC, L3MBTL3, RPRD1A, GTF2H2C, SLX9, MPG, DDX55, ZCCHC10, PDIK1L, SPSB3, STARD5, SMAD1, CDK5RAP1, CDH4, NLGN4X, MMAB, ZFC3H1, RNF8, PRCD, TPST2, ABLIM2, SNRNP48, PRPF38A, CMBL, BCL11A, PABPC4L, PTGR3, ENTPD2, PET100, SMPDL3B, C6orf15, DAPP1, NUDT5, USP30, SHOC1, GFOD2, PGS1, SCN11A, BICDL2, MCRIP2, SMIM15, WDR4, UBAC2, B4GALT5, DECR1, SMIM26, CLPX, PDK2, OSR2, PLD2, MRI1, SPAG7, CPEB3, SACK1F, UTP4, CAMTA2, C1QL4, BAK1, AGR2, BRD7, ZKSCAN3, DCAF17, DEAF1, TMEM38A, BIVM, COG8, FAM220A, HDIP1, LEMD1, ACOX2, TAF1D, TRIB3, RNF139, PSORS1C1, SOX11, TRUB2, NAE1, AXIN2, THAP2, CFAP97, POGLUT2, ELP2, UTP23, ARHGEF37, PITPNM3, ALDH3A2, ARHGAP8, SCARA5, TOP3B, SPANXB1, PCDHGA8, C22orf39, IFNL1, RPL11, AK4, ABHD16A, MFAP3, GLI1, COX5B, MEST, CD86, PGGT1B, COQ5, TMTC4, RAB11FIP1, TRIM41, PPM1D, STOM, TRIML2, PSTPIP2, HESX1, AGPAT3, CAMKK2, DBT, MRPL28, ADRB2, IL20RB, NIPSNAP1, ZBTB7C, PCID2, POGLUT1, SREK1, WHRN, SMAD5, SLC68A1, MT1X, ATPAF1, HES4, LYRM1, UBLCP1, EIF4A3, AP1S1, H3-3B, KPNA5, FKBP8, SFT2D3, PARP16, SEC14L2, THEM6, C9orf85, TXNDC12, UBE2D2, PUS1, GPATCH3, DMRTA1, DBI, EXOSC7, AVPI1, VDAC1, MON1A, ACSS2, FAM222B, CDR2L, TMEM209, RPS13, DBNDD2, ABCC5, ERCC8, B9D1, ABCF3, TMEM80, ZNF562, CENPS-CORT, NOP2, SOWAHC, GRHL2, FRAT2, NAA16, PSAPL1, RCBTB2, TET3, KIAA1958, DSC2, MPDU1, ATP8B1, ALOXE3, COX5A, BTG2, RPL5, PIK3R3, DEPDC7, TNK1, SLC2A4, PLPBP, ZNF44, GVQW3, DDX11, LIMCH1, BCR, DNASE2, ECI1, MED24, MED9, KCNJ11, FASTKD1, CAVIN2, ELOB, KDM1A, TRIM23, TLL2, MTMR3, CRYBG2, ISL1, BORCS6, CTIF, TBC1D2, C1QTNF3, PTPRZ1, CPT2, HLA-DPB1, TTC17, RPL30, NSMCE4A, CFAP58, OMA1, TATDN1, SMPD3, LRSAM1, CELSR2, MDH2, GARNL3, TXNRD3, CENPP, RHBDD3, IFRD1, KRT6B, MAP2K7, PAM, MIOS, ZNF763, INTU, HDAC5, SLC26A6, PLS1, D2HGDH, PITPNB, FAM133B, KCNV1, HEXB, PRDX6, TENT2, ZNF133, HASPIN, APOM, TNPO2, HPS4, NDUFB8, UGT1A1, FBXL8, ACBD6, LSM11, GAA, IRX2, TPD52L1, MRPS11, ETV4, SLC25A26, MCF2L, CXCL10, SLC44A2, NDUFV2, HSCB, NDUFA10, VAX2, BHLHA15, TLR2, FEM1B, INS-IGF2, ZNF671, SLC38A9, ZNF343, FNBP1L, NARS1, ACSL1, MTIF3, TFEB, C2orf15, UQCRH, GPS2, MAP2, COA1, CUTC, ARID5A, ZNF684, RFXANK, ANKRA2, GLB1L2, APEH, ESCO1, TRAF4, COMTD1, ZFP90, RPL4, ATF4, WNT2B, CFAP263, KRTCAP3, MAT2B, UFSP1, ZFP92, NLRX1, PUS3, XXYLT1, ZNF563, CXCR1, SCO1, MTSS2, PCED1B, PREB, VWCE, SRFBP1, CXADR, POLG2, ECM2, GRHPR, RPL38, EIF2B5, C17orf58, PRRT1, PPIL3, JADE2, KHDC4, BMP2, UTP6, SIRT6, PFAS, RPS2, TESMIN, INO80B, FAN1, IMPA2, PAM16, PDCD2L, ASCC2, RTN4R, STN1, NPEPL1, KIF21A, PLEKHN1, LRFN1, KRT25, ZNF558, GSTA4, BRD8, DMBT1, PTCD3, HIC1, NFYB, RPL17, RPS21, MESP2, CCDC138, HSPB1, SMKR1, GRTP1, SPOUT1, ZNF136, USP45, ZNF18, SIN3B, SLC25A23, TKT, OSBPL10, PKHD1L1, CD82, GRHL1, FOXN1, TNFAIP8, CETN3, ZBTB48, AIG1, TMEM141, RAD17, INTS9, TGM4, TMT1A, KAZALD1, XTBD1, CBLC, TGIF2, BTN3A2, RIOK2, GYG1, CDC40, GNL3, ID4, ACADSB, GSTO2, SLC1A5, CKS2, PCSK6, CISD3, UQCC5, COA4, THRA, BICDL1, GMPR, STK16, ERRFI1, PTCD2, CMTM7, TMCO6, MT1F, MIB2, CLHC1, CRYBB3, PSMG4, MRPL55, RFX7, SMYD4, MT2A, SF3A2, EPCAM, PPCDC, MAP2K5, ASIC1, ZNF197, TMED3, NOXO1, SP8, CARD14, HRCT1, NDUFA9, UBXN1, AKAP8L, AGER, ZNF485, PDZD9, AOPEP, SLC25A22, PTRH2, CERS4, SETDB2, CLDN7, MAZ, ABHD5, PPID, DTWD2, PTCD1, CFAP298, EXOSC2, LRIG3, SLC4A5, FAIM2, DDB2, CMTM4, CFAP68, SLC41A3, ESD, ZNF331, GPM6A, RARS1, ESRRG, SUCLA2, HSD17B4, CNOT8, GPBP1, PITPNC1, ZNF165, RIC1
Column: 41598_2017_19010_MOESM7_ESM.xlsx-Coding-Unnamed_16
Caption: for both p-values and q-values into protein coding genes (PCG) (Supplementary Tables 4A and **4B**)  Supplementary table 4B

Paper: PMC5792437 (part 5 of 66)
